Paper: PMC5287452
Source: Rummagene, which extracts columns of genes from supplementary tables. Genes are given as human symbols even where the study used another organism, and not in the table's order.

Column: pone.0169310.s004.docx-0-Parameter
Caption: **S4 Table**  NO-related gene levels in cirrhotic subjects.The subjects’ NO-related gene levels are shown for the cirrhotic cohort. The P values and 95% CI are indicated for each comparison to controls.(DOCX)  Click here for additional data file
Genes (6): APOE, CCNA1, CXCL8, DUSP1, IL10, KRT1
